Source: Rummagene, which extracts columns of genes from supplementary tables. Genes are given as human symbols even where the study used another organism, and not in the table's order.

Genes (39): CKB, FCGR3A, MT2A, CLEC5A, CCL4L2, CLDN4, SDC2, LAPTM5, LGALS2, PELI1, THBD, VIM, S100A6, SAT1, LYZ, RPL41, TFF1, TMEM176A, TMSB10, CD163, AGR2, REG4, HES4, MT1X, CCL2, SLC16A10, SPINK4, ARID5B, FCGR2B, FABP1, IFI6, SLC11A1, CCL18, EGR1, LGALS3, SPP1, CCL3L3, RCAN1, FOSB
Column: cir-22-0283_supplementary_tables_suppst1-st16.xlsx-Supplementary_Table_7-Gene
Caption: Supplementary Tables S1-S16  Click here for additional data file

Genes (1636): CDH3, CREBRF, ZNF552, SHISA2, TSHZ2, CKS2, TAP2, ACTR3, CHI3L2, GFRA1, DNMT1, NR2F6, TBX3, BHLHE41, SNRPG, ASAH1, PRDX5, ADIRF, ACTN4, SCARB2, LAMB2, PI3, ENO1, P4HB, CXXC5, CXCL10, PPP1CB, NAP1L1, FAM53C, SERINC1, RPL9, VPS28, WASL, TBC1D9, RAB11FIP1, RMND1, MRPL11, H1-0, TMEM243, EIF4E2, SYPL1, ATP6V1G1, GSTK1, VKORC1, ELOVL5, SRRM1, ACADSB, CLTC, ARSG, SMIM14, HLA-DRB5, STC2, RBM3, HBP1, TMEM45A, YBX3, PCLAF, ATP6V0E1, AZIN1, CREG1, RNASEH1, EZR, HSPA5, MT1E, ACP5, FKBP8, MRPL24, GSTM3, ZNF703, DDX3X, CFLAR, ACYP2, NFIB, RPS20, VDAC1, MRPL43, RARRES1, PARP14, MPHOSPH10, PLSCR1, GPX4, HINT1, EMP2, ATP5MC3, MDH2, GJA1, CRAT, SDHD, HLA-DQA2, CRABP2, MYCBP2, BTF3L4, PLPP5, PHGDH, ZNF91, C1R, CKB, MTLN, SNX8, GATA3, POSTN, NAXE, DST, MRPS30, PEX11B, PLEKHB1, SUMO3, ANXA1, DBNDD2, MUC1, PAIP2, CNN3, IL32, PCMTD2, WSB1, FAT1, CSNK1A1, PNRC1, VIM, BAMBI, RTN4, NDUFB2, ISG15, CXCL1, EGR1, GLG1, CYCS, CCN2, ZDHHC24, ATP6AP1, EIF4H, GAL, PNN, ARRDC1, ARMC10, PFKP, MAZ, CEP15, TK1, EIF4EBP1, SARAF, MRPL57, ITGB8, PRDX3, LAMTOR3, ITGA6, SMIM12, TSPYL1, TUBB6, ACTR3B, SEMA3B, MT-CO1, SSR3, ARF4, AKR7A3, NBDY, PSMA7, ECRG4, ST6GALNAC2, NME3, SET, RND1, LBH, GLUD1, EEF1A1, NAPA, POLE4, LSR, DERA, AKR1C1, NUCLEOLIN, PRSS8, AGR2, PHLDA1, PELI1, JUND, LYSMD2, SRPK1, CD151, TMEM101, GID8, RPS27, CCDC57, TP53INP1, MTIF3, FKBP1A, PSMB2, CAPN8, KYNU, TMEM205, SERBP1, NRIP1, ELAPOR1, AFF3, COMMD2, MRFAP1, PLGRKT, ECHDC1, HMGB2, CST3, PARD6B, SULT1A1, NPY1R, EGLN3, SLC22A5, AHNAK2, RPS18, DDT, CDK5RAP3, MAP3K1, CDH1, HMGN1, ARPC5L, CXCL3, IER2, FURIN, ELF3, CREB3L1, ATP5MJ, HLA-B, CENPW, SPCS2, COPE, BTG2, ILF2, AARD, CFAP20, HSPA1A, VEGFA, MT-ND4L, MAPT, CHMP2A, ASPH, NAE1, RBM7, GLIPR1, TMEM183A, HEBP2, COL8A1, KRT19, WARS1, ACOX2, PCYT2, PIGR, TEX264, NECTIN2, VDAC2, RNASEH2A, ATOX1, HINT2, COA8, SERPING1, RPL11, LGMN, WDR43, S100A9, RPS11, TMBIM6, TUT4, TOM1L1, DUSP1, FAM3C, SLC66A3, KDM4B, RPS16, FLNA, UQCRQ, ANXA9, RC3H1, JUN, MT-ND5, YPEL2, BRD4, HOXC10, LAMTOR4, RDH10, PLA2G12A, CNOT7, DDX39A, SPINK8, RCC1, UBE2B, SCPEP1, H3-3A, IER3, BAZ1B, TRPS1, CYB5A, COQ9, EMC4, TRIM47, PRKAR1A, KCNJ3, SMIM19, TRAPPC1, MUC6, PPP1R2, MACIR, APMAP, S100A1, IL15RA, AR, PSMD7, MMADHC, TCEAL3, SPARCL1, RARA, SLC44A4, DNAJC8, LAMB3, GTF2H5, BATF, PRPF40A, HOMER3, UFD1, GLO1, ARFIP2, POLD2, CTNNA1, MRPL51, RPS21, SS18L2, TRAF4, TCEAL1, RNF14, PPP3CA, PRDX4, RNASET2, HDLBP, NICOL1, DNALI1, TTYH1, TMEM213, POLD4, PGR, CCNB2, TUSC2, SMIM22, SLC50A1, ST3GAL4, CDKN2A, DNAJC15, SLC39A11, KDELR2, EVL, MIF, IGFBP7, IGFBP5, SCOC, RDX, NUDC, NFKBIA, ADPRS, GPRC5A, SDC4, GADD45GIP1, MSI2, HSPD1, OGFRL1, MTDH, SESN3, EED, SRP9, DHCR24, HMGB1, CXCL8, UBE2L3, ACSL3, RABEP1, ATP5F1D, RPS2, EEIG1, ID1, CMAS, HDDC2, MAML2, EPCAM, TENT5A, PCM1, S100A6, PLCXD3, ARF5, PSAT1, SIVA1, CNIH4, BID, TMC4, CHCHD5, TANK, CCT7, NMB, SLC38A1, MBP, CAV1, SKIL, MDFI, PPP2CA, GAMT, COX19, TMEM50B, CCN1, TSPAN15, EIF3E, ISG20, MRPS15, CHMP5, DDX10, ATOSA, ECHS1, SLC25A5, SELENOM, RPS27A, NUPR1, C17orf58, PSMG3, S100P, BIN1, SOD1, BZW1, MAOB, FAM174A, PFN2, PPA1, KLK5, LDHB, IQCK, SLC43A3, SUMF1, NEK10, XRCC6, EDN1, PLXDC2, HNRNPH3, EFHC1, VTCN1, RPS5, IGFBP3, DEGS2, CFD, PDLIM3, SPHK1, ASPM, PSMA4, NDUFA5, LAPTM4B, TMA7, LRRC26, H4C3, KCNE4, DRC9, NMI, ATP6V0E2, UPP1, SELENOH, SERPINB5, GJB3, MRPL15, PSENEN, ATP6AP2, CCDC117, COPA, ESR1, TYMS, P4HTM, FN1, FNIP1, SYNE2, SYNM, CARHSP1, UTP11, LPCAT2, DYNLT1, SNRPC, LGALS3BP, FERMT1, ZWINT, AK4, TAP1, MZT2B, AP2M1, NME4, DGUOK, NHERF2, HMGB3, EFHD1, AHNAK, CREB3L4, RPL17, FDCSP, KIF13B, BUD23, KRT6A, PSME2, MUCL1, MT-ATP6, CRELD2, ACLY, TAF7, KHDRBS1, RPS6, RAB13, ANTKMT, CFDP1, MTA1, CSRP2, ISOC1, GBP1, ARID5A, KXD1, NDUFB11, HOXB2, TFAM, CNIH1, CXCL2, MDH1, CMTM6, KLF5, GMPS, LTF, GTF3A, DHCR7, MYH9, RPLP2, KRT17, GABARAP, NHP2, C3, VASP, PRR15L, ITGB1, PRSS23, BTF3, CMTM7, TRIP6, CXCL16, NECAB3, BST2, G6PC3, ATP5PO, UQCR10, PHYHD1, TAX1BP3, KRT5, FAM241A, PPP1R14B, RPL35, NDUFV2, MT-ATP8, SMG1, PRDX6, CALM2, SRSF1, NTRK2, HACD1, BNIP3L, TTC39A, RBM17, ALDH3B2, NOB1, PSMA2, RAB1A, FSCN1, STARD10, NUPR2, SPTSSA, APLP2, SOCS2, H2AC6, PDK4, SFT2D2, ZFP36L1, MT-CYB, PPM1G, UGP2, FOXP1, CDKN1B, TRIB1, CD82, DAZAP2, PLAT, CDCA7L, TOMM7, STK17A, CHMP1B, ZNF385B, KLK10, EIF3A, BCAM, SLC25A37, HLA-A, SLIRP, HLA-DMB, IL6ST, DNAJB1, COPS9, PSMC5, NTN4, MT-CO3, ATP1B3, SQOR, DHRS2, TKT, DDR1, IGFBP4, HNRNPA3, DAP, AP2A1, SMIM29, NHERF1, PMEPA1, RPL31, RPL26, CERS6, BRWD1, GRINA, NPM3, ATP5F1B, ARPC1B, TCEAL4, ECHDC3, ZBTB41, TSPO, OPTN, FIS1, MRPL12, FUT8, BIRC5, SND1, NOPCHAP1, H3-5, FAM20C, ZNF217, EPS8, DCXR, TPX2, KRT18, SVIL, TEX9, COX5A, ZBTB18, DKC1, PSMB6, REXO2, SLC44A1, IDH2, GNB2, GPR160, RACK1, KIF12, HNRNPR, POLR2L, UCHL3, ZC3H12A, UBB, SINHCAF, EIF3F, IFT22, ALKBH7, S100A13, MTCH1, SLC3A2, NAT1, COA3, SRSF5, KDELR1, RPL12, GIPC1, KLK6, KRTCAP2, PRPF38A, ANKRD11, RERG, PSMB8, UQCR11, HLA-DMA, FOS, FNTA, RPL18, PHF14, CHMP4A, TUBA1A, NPC2, PDXK, SLC34A2, NOP53, HID1, PYDC1, UBE2C, KARS1, DCUN1D5, CAMK2N1, JUP, TSTD1, PNPLA2, EEF1B2, RPL15, TPT1, PRR13, SNX3, GLUL, SLC39A6, RGS2, YTHDF2, SIGIRR, STOML2, CMSS1, MAST4, AKR1C2, H2BC5, GSPT1, MYB, SPDEF, BRK1, CNBP, EML4, RPL13, CD74, ANP32B, RPL37A, YARS1, PNO1, PPFIBP1, QRSL1, CALD1, SRSF8, TAGLN, CLN6, ELOB, DEPP1, S100A2, MT-CO2, DNAJC1, ENSA, TNNT1, CCT6A, UGDH, SDHAF3, SPSB3, ARPC2, SDC2, RAMP1, CRIP1, ATF6, JOSD2, CCT5, PRAG1, KRT15, SAR1B, POGZ, SLC6A14, RGCC, GADD45G, PDIA3, DNAJB11, REEP6, ELF5, TINAGL1, DDOST, SUPT16H, TMEM160, SF3B5, KLF2, SEC11C, EIF4A2, SPARC, MAP2K3, HES1, TM4SF1, SRSF3, IP6K2, ANPEP, TM7SF3, HACD3, CA2, PNP, WBP11, TMSB4X, PTGER3, TFF1, MAGED2, HAPLN3, CIRBP, CD14, ARPC5, CERS4, PSMA3, NCOA7, EIF3L, PCBP1, UHMK1, TMEM126A, GPM6B, ARL8B, PLEKHF2, TFAP2A, FBXO32, CASP14, OSER1, GLYATL2, GBP2, RIPK2, RSU1, HPN, SLC16A3, HLA-DPA1, H3-3B, PAXX, TMEM9, HSPA6, LMTK3, MOCS2, PLTP, ATP1A1, KCNK6, HERPUD1, PHPT1, PGGHG, CYB5R3, SERTAD3, MRPL41, KIF22, SRARP, HACD2, SFRP1, PBX1, CIAO2B, OCIAD1, NUTF2, NT5C, USB1, ANXA2, XAB2, NR4A1, ZFAND6, ERGIC1, CCT3, PSIP1, MRPS5, PPIB, KPNA2, CWC15, ARGLU1, ZNF281, NAA38, E2F4, EBPL, CCNO, ZFP36, MSMB, MYDGF, HLA-E, TOMM40, PRLR, RHOV, CD24, SYNCRIP, RBM8A, CSRP1, CEP57, PSMB9, METTL26, RPS27L, PALLD, DUSP2, TOB1, EMC3, RRP7A, TPM4, ARL4C, BCAS1, GDF15, NUDT4, MARCKSL1, GNG4, COMMD6, LMO4, REEP3, B2M, TMEM106B, TFG, PDXDC1, SRPK2, INPP4B, APOE, COX7C, PKM, WWTR1, TPSG1, ACAT1, NPDC1, ABCD3, GABRP, NFIA, CCNB1IP1, SELENOW, COX17, TFF3, CALR, ZNF385A, HLA-DQA1, ANXA4, CKLF, SDHB, DTYMK, LCN2, ARID5B, RPS7, EIF3D, SNAPIN, TRAPPC3, GPBP1, EIF5A, CP, ALCAM, NNMT, CLTA, LPIN1, ATP5PD, PABPC4, MCFD2, CISH, SLC7A8, NDUFAF4, BMPR1B, RANBP1, NBPF14, NME2, S100A4, BEX2, KCTD3, TACSTD2, MRAS, COL6A2, CALB2, RAMP2, SCD, KGD4, SGK1, ATG5, MIA, COMTD1, EIF3I, HLA-DRB1, RPS25, CAVIN1, HES4, PLEKHA1, UBE2S, NDUFB10, GSN, HEBP1, MIDN, RHOA, SEC61G, TTC36, BCAS4, PLAUR, SYNGR1, RASD1, LIMA1, SAA2, CCT4, ABHD11, RBM47, JPT1, CALM1, SELENOK, RPL36A, CCDC47, ANXA6, KCNN4, CDC5L, TWF1, WDR26, GOLM1, ODC1, MTCH2, RHCG, SCGB2A1, MTIF2, SRSF7, DCAF8, KRTCAP3, CYB5R1, CDCA4, TPD52L1, IFI16, EIF4EBP3, SAT1, MPC2, NBEAL1, GTPBP4, CHCHD10, YWHAB, GSTP1, IRX2, THSD4, GPNMB, S100A14, MRM2, EIF5, RPL24, NSMCE4A, IRX3, CTSC, MAFF, HSP90B1, SNU13, VAV3, CPEB4, TGFBI, ERBB4, CLDN7, AP2B1, HIKESHI, RND3, ATP6V1H, WIPI1, SLC19A2, USP1, TMEM219, GET1, FDX1, PHB2, RPS3A, GAA, AKR1B1, RPS3, PRR15, FBL, TMEM230, KDM5B, ARL1, VPS25, SLPI, MT1X, PSMC3, PTS, VCAN, DDIT4, AQP5, MAFB, TIPARP, SRSF4, BTG3, NIP7, PLIN5, CROT, CASP4, HSPA2, SMARCE1, TTC6, ACTN1, IFITM2, ATP5F1A, PSCA, MALL, ACTR2, HPCAL1, ANKRD28, NRDC, EMC7, TMEM150C, ANAPC13, RPLP0, SMCO4, FBXO2, CAVIN3, HNRNPA1, DDX17, ISLR, UACA, CCDC74A, LSM1, RPL37, FLNB, CANT1, IL27RA, SCUBE2, UQCC2, DYNC1H1, EFEMP1, TMSB10, YBX1, CPE, CCDC82, RAB5IF, MT-ND3, SERPINE2, CMBL, SH3BGRL, JUNB, SDF2L1, IFI27, MYC, PRNP, ERO1A, RPS17, GCSH, COTL1, TNFAIP2, CLTB, DNAJC3, IKBKB, GALNT7, MLPH, BRIX1, BOLA3, CD46, PIP, MCL1, RAP2B, SUPT4H1, POLR2K, CCDC88A, RAB31, MICOS13, MYL12B, MTRES1, TSPAN13, TUBA4A, OBP2B, SLC25A6, GGH, RRBP1, TMEM141, AMZ2, BAZ1A, STAT1, MGST1, FDPS, RCAN1, RNF145, KLHDC9, TMEM126B, MYO6, NIPSNAP2, DKK1, RPL21, SMC5, RPL27, TMEM254, DNAJC2, CYBA, EHF, ILF3, HSPB8, RPS15A, PABPC1, GTF2A2, PSMA5, LDLRAD4, CD59, SHROOM3, S100A8, EFNA1, SUB1, ATP5F1C, NDUFA2, TTC3, KRT14, PERP, UCP1, UQCRH, CYBRD1, TAF1D, CKS1B, MICU2, SEC14L2, PTMA, TRIR, SPCS1, MSN, KIN, SUGT1, RPL4, GUK1, HNRNPH2, WIPI2, SCAND1, RPS9, MS4A7, SULT2B1, TSPAN5, CENPN, LASP1, CLIC4, SFN, SAA1, NASP, YDJC, CEBPB, TYMP, TBCA, FHL2, PDCD5, CHPT1, APOL6, SMIM30, GALNT6, PDHA1, ISCA2, RSL24D1, ANAPC11, FMOD, PLIN2, TMEM9B, KRT81, GDI2, DEFB1, CLU, ATP1B1, MSLN, ZG16B, FCGRT, SEMA3C, MRTFB, ZCCHC17, DTD1, HDAC2, CYB561D2, UBE2T, SSRP1, RPS12, PIGT, RPL22, CX3CL1, ASH1L, VMP1, ITPRID2, TNF, TSC22D3, C5orf15, SNRPB, CD164, TCP1, MFGE8, CALML5, FABP7, FLYWCH2, DDX21, COX6A1, ARFGEF3, DHRS7, HLA-DPB1, EGFR, SLC5A6, RPL35A, HCFC1R1, GTF2F2, HLA-F, MAGOH, AKAP9, XBP1, GMDS, MMP24OS, SLX9, UBL3, ALDH1A3, YWHAQ, LYPD6B, SMC4, CRACR2B, GDAP1, RPSA, TUBA1C, PGD, GADD45B, ACTA2, SCGB1D2, RGL2, EBNA1BP2, NDUFC1, AFDN, ITM2C, PPP1R35, UCHL1, ERBB3, MET, HNRNPA0, RPS29, SMARCA4, CSTB, SMC3, FBLIM1, IER5, CA12, NDFIP1, RAB5C, VEZF1, CDC42EP1, PDCD6IP, MANF, RRP1B, S100A7, FOLR1, SSU72, PGK1, NUDT5, GADD45A, OGA, VPS37A, S100A16, CDC20, CYP4X1, GAPDH, CNN2, LTBR, TES, CPNE3, CCNG2, MCCC2, PGAM1, FSIP1, KAT6B, SERPINB3, CYP4B1, FXYD3, ELP2, CDK1, ATP5MC2, APOD, ZFTRAF1, GLRX3, MAP1B, CRYAB, NUDT8, ARL6IP1, ICAM1, LGALS8, COX4I1, TEX30, PUM3, DSTN, NDUFS8, RHOB, POLR2J3, RPL18A, DPP7, ARC, TIMCC, HSPH1, EEF2, PIERCE1, REEP5, RPLP1, LSM4, CYP4Z1, PRC1, SLC25A3, CTNND1, SOD2, SCGB3A1, TNFRSF11B, TPI1, IMPA2, SCP2, TPM2, SNRPA1, SLC40A1, BCL2L1, STAT3, SDCBP2, LRIG1, FAM3D, RABAC1, TMEM59, FOSL1, PRSS21, EMP1, CTNNBIP1, LRBA, CDV3, LEMD1, CISD1, PTN, ZNF22, DYNC1I2, BIRC3, PDE4B, TRIM29, KLK7, NDUFA3, FTL, LGALS3, RAB27B, GYPC, CXCL17, EIF3J, SCCPDH, KIAA0040, AFF4, ID3, PODXL, NET1, HAGH, CISD3, ANXA5, TUBA1B, GOLPH3, RPL30, UBA52, PDZK1IP1, SLC38A2, FBP1, BUB3, CAV2, TIMP3, DSC2, BACE2, RPL5, FASN, HLA-C, TMEM123, PTTG1, CALU, BNIPL, CLDN1, PYCR1, EIF2A, DUT, SYTL2, POLR2F, PTP4A2, UBC, UBE2L6, LDHA, HTATIP2, ANP32E, TMEM258, NDRG2, NOP10, SERINC3, A1BG, SREBF1, TIMM8B, CDC123, COX16, WWP1, PLK1, RAD23A, SLC25A33, CLDN3, ZKSCAN1, UGCG, SLC2A10, NPW, DUSP4, HSPA1B, SSPN, POLR2C, NDUFC2, EXOC7, RPL22L1, MYL12A, CRABP1, CDC37, ROMO1, SPINT2, TNFRSF12A, CDK6, NDUFAF3, RBMS1, HMGA1, HLA-DRA, RPS28, CAMLG, COX6C, PGM1, SNRPD1, IDI1, GNAS, MED10, LAMTOR2, KRT6B, TMBIM4, PDZK1, KRT16, CERS2, H2AJ, C6orf15, MT-ND4, CDC25B, COXFA4L3, AMFR, SUSD3, DYNC1LI2, HLA-DQB1, CCDC170, GUCY1A1, PNKD, PDIA6, TXNIP, ADSL, OXCT1, RPL6, TRH, MRPS34, IL18, ALDOA, DSP, CLN3, MKI67, PREX1, RPS8, AKAP13, ATP5ME, XDH, CHI3L1, FOXA1, RALGPS2, ZYX, MYO1E, FABP5, ERH, PSMB5, CSTA, MPZL1, EDEM3, C1S, TPD52, CAP1, GNPTG, SKP1, ZFP36L2, RPL27A, HIGD2A, DYNLRB1, NSD3, PACSIN3, MMP7, CMC2, RAN, NUDT1, AGR3, STAC2, NPEPPS, CXCR4, RPL7, IFRD1, PFDN2, UQCRB, GASK1B, PIGP, RPL10, DDX5, SERF2, NINJ1, SF3A3, METRN, IARS2, LY6D, ARL4A, LYPLA1, MCM7, UCK2, ATP6V0C, ANXA3, DNAJC12, SUCO, FOSB, RPL3, AZGP1, NUSAP1, SNRPF, RPS19, PKIB, STRAP, PYCARD, TCTN1, DCPH1, C1orf21, BCL11A, CD9, PSD3, WASF2, C1GALT1, ZNF90, RPL13A, SIAH2, SH3BGRL3, SERPINA5, CBR3, PET100, FMO5, CENPF, RPS10, NUCKS1, RPP25, KCNK15, SPTSSB, YPEL3, TUBB, GLIPR2, RPL10A, NDUFS5, KRT8, MYBPC1, DEK, SPTBN1, AK2, BHLHE40, MYLK, TOMM22, SERPINH1, CCL28, AKR1C3, MT2A, PPDPF, SNORC, EIF3M, SMARCB1, TMEM256, SCGB2A2, PROM1, STMN1, LYAR, GRB2, LAD1, AP3S1, KIF5B, PAPOLA, BLVRB, UBE2E3, KRT7, PMVK, MRPL37, HSPB1, S100A10, ANKRD30A, PANK3, LRP2, DALRD3, GJB2, CCL2, MYO10
Column: cir-22-0283_supplementary_tables_suppst1-st16.xlsx-Supplementary_Table_8-ID
Caption: Supplementary Tables S1-S16  Click here for additional data file

Genes (478): MCAM, GPC3, ATP5MC3, NFKBIZ, ANGPT2, VDAC2, CALR, ID2, SHISA5, RPL21, CHCHD10, RHOC, SPON2, ESAM, DDX5, NDUFB8, S100A11, NUCLEOLIN, SRGN, GSTP1, SFN, NPM1, CAVIN3, RPS20, FAM3C, MT-ND2, ITM2A, ATP5MK, C12orf57, CYBA, SEC61A1, INTS6, MYL9, ITGA2, NBEAL1, H2AZ2, IGF2, CSNK2B, TKT, KDELR2, GPX1, SERPINE1, CRIP1, TSC22D1, ANXA2, VAT1, RPS27, RPL8, VIM, GBP1, ENO1, TINAGL1, S100A16, SPHK1, RAMP1, MAP3K7CL, MFGE8, WFDC1, KCNMA1, LMOD1, MGST1, ARHGDIB, TUBB6, RPN1, SQSTM1, HSPA8, TAGLN, PSAP, RPL23, CA12, BEX3, AEBP1, AGR2, TMSB10, LAP3, PYCARD, CD47, TPI1, IGF1, GSTO1, VEGFD, APOC1, RAC2, DHRS2, CSTA, RPS11, GPX3, CCT6A, POLD2, HCFC1R1, OCIAD2, PABPC1, COTL1, MRPS16, MRPS6, COL15A1, MT-ATP8, EEF1B2, IGFBP3, PKM, TMEM176B, AP2S1, COL11A1, RPL38, CCDC80, C3, RCN1, NTRK2, SLC16A3, ENPEP, FSCN1, EIF4A1, COX6C, EIF5A, PLAU, TNFSF10, NFKBIA, TSPAN5, COL12A1, COL4A2, NQO1, MT-CO3, PSMB9, CTSL, PPA1, RAN, MTDH, GNG5, TXN, ZFP36L1, RPL34, RPL23A, HMGA2, CENPW, MFAP4, PSMD2, SDC2, TNFAIP6, CRTAP, HIGD1B, DCBLD2, STMN1, NT5E, FTL, MYDGF, TAGLN2, MYL6, FABP5, RPL28, CSRP2, LAMB1, PDIA6, NPM3, CALM3, MT1M, GRINA, WARS1, HLA-C, TALDO1, RGS5, BST2, IL32, PRELID1, GPC1, ATP6V1F, BLOC1S1, RANBP1, GUCY1A1, RAB5IF, CCDC3, CREB3L1, TGFB1I1, MLLT11, CALM2, PLN, RPSA, RPS17, NAP1L1, UBTD1, GABARAP, LSP1, PSME2, RCAN2, NET1, TNFRSF12A, C1S, BNIP3, LY6E, CKAP4, PLTP, JAG1, CALU, MDH2, SDF4, TMEM176A, PGF, PDLIM4, LGALS3, ASPN, PTMA, SMS, MGP, AGR3, GLRX3, UBB, EIF3A, EMP3, ATP6V0C, COL10A1, COX4I2, OAZ2, FUCA2, PPDPF, MYLIP, HSPD1, HEXIM1, PPP1R12A, TUBB, TSPAN3, LHFPL6, MLEC, PLOD2, MDK, CRYAB, ZYX, FABP4, CFD, CXCL2, HNRNPF, SHC1, PPIF, GNB2, BCAM, MTCH1, ZFP36L2, ICAM1, RGS10, P4HB, MAGED2, FRZB, LOXL1, NME4, FOSB, GEM, CCL5, CXCL3, PLPP3, TPM4, HMGA1, RHEB, CTSD, RPS10, FILIP1, ARPC1A, RPLP0, PFN1, ARPC2, PLAC9, RPL7, ATP5PO, RPS26, TOMM5, PPIA, CPE, CDH6, CD248, FILIP1L, PCBP2, STARD3NL, FXYD3, PLP2, PLS3, CXCL10, PTGDS, CD9, PSMA6, HINT1, RHOB, FTH1, DRAP1, MT-ND4, SOD3, TPPP3, TIMM23, CD70, RPL10, COL18A1, ISYNA1, H2AJ, LDHB, FGF5, EEF1A1, SKP1, DTYMK, PDCD5, ACTG1, CXCL12, DSTN, ARL6IP1, LRRC59, FHL2, STOM, TUBB2A, CLK1, PGD, PDIA4, ITGB1, CRABP2, LGALS1, HLA-B, MEF2C, S100A10, TOB1, LBH, B2M, TPM2, RTN4, DEPP1, MARCKSL1, ECHS1, SOD2, SHMT2, MT1E, CHLSN, TFPI2, S100A4, SPARC, ARPC5L, SSR3, PLAUR, DCN, IGFBP4, PPP1R14A, RPL22L1, CASQ2, TSPO, OLFML3, GSN, MGST3, SLC39A6, RRM2, PDGFRB, APOE, ID1, COXFA4L2, YBX1, GJA4, RPS29, RARRES1, LTBR, ATF4, GLIPR1, NOTCH3, SPARCL1, ID3, MT-ND3, RPLP2, TUSC3, CTSB, VMP1, MLF2, PGAM1, STK17A, S100A6, VDAC1, PRDX6, OLFML2B, NICOL1, ALDOA, VAMP2, FBLN5, CD44, MIF, FXYD5, UBE2L6, DLK1, SH3BGRL, NUDT4, IGFBP7, H3-3A, MT-ND4L, H4C3, AP1S1, RAB13, TM4SF1, CD82, RPL27A, COL4A1, SRPX, DDIT4, TMSB4X, TNFAIP3, ITGB1BP1, HLA-F, UPP1, LGI4, LDHA, FBLIM1, DDX21, MT-ND1, PTTG1, CPM, CNN2, TYMS, GPRC5C, PFN2, HSPA5, RERGL, CALD1, ARF1, FKBP1A, KRT19, TPM1, EIF4EBP1, STMP1, SAT1, MYLK, CYP1B1, RPS24, PRDX3, APOD, NGRN, TPM3, SLC52A2, BAG3, FGF7, PTK2, CTSK, RPS6, JPT1, COMP, NDUFA11, CRIP2, FOSL1, FAU, HGF, NDUFC2, RPL31, RPL26, PTMS, MT-ND6, CSTB, MMP11, CLIC1, MYH11, TUBA1A, MAP1A, SORBS2, FMO1, ACTA2, CHCHD2, MME, GDF15, CXCL1, ARHGAP22, RGS16, CXCL9, RPL13A, HPS1, OAZ1, HMGN2, EFEMP1, CAPN2, TSPAN13, IFT57, ASPH, IGFBP6, GAPDH, RPS16, ADIRF, TMEM119, SH3BGRL3, KDELR1, AP2M1, PCBD1, HSP90B1, AKR1B1, CD74
Column: cir-22-0283_supplementary_tables_suppst1-st16.xlsx-Supplementary_Table_9-Gene
Caption: Supplementary Tables S1-S16  Click here for additional data file

Genes (516): CD209, PPP1R18, RGL1, CYSTM1, KLF6, ARL4A, PSME2, CLDN1, ITSN1, CXCR4, PIK3AP1, APOL6, GAPDH, HMGA1, SCGB2A2, SYK, PLIN2, SERPINA1, CYRIA, MT-ND4L, EMC10, SNX5, HSP90AA1, CXCL11, GNPTAB, AP2A2, SAMD9L, FKBP8, NPM1, CCL13, GNG10, SLAMF8, IGFBP7, ANXA11, NCF4, IDH2, STAT1, ID2, TAPBP, PNRC1, LRP10, LILRB5, CTSB, ALOX5AP, PLTP, MS4A6A, GASK1B, PMAIP1, CISD3, ZNF331, DRAM1, IL7R, CAMK1, SDC3, IFIT1, CYBB, VAMP5, RPL36, IFI27, HSPH1, NMI, RGS16, ISG15, CD9, TSPAN14, CXCL8, SH2B3, MT2A, DEK, MT1X, IFI35, OLFML2B, CLTC, ARL4C, TYROBP, LAPTM5, TGFB1, IFITM2, EML4, NUPR1, RPS10, SLC16A3, GADD45G, ADAM10, ANKRD10, SH3BGRL3, TPT1, MT-ND2, MARCO, MT1G, IER2, RPL34, NECTIN2, THEMIS2, FOLR2, TM6SF1, EMILIN2, RPL26, CR1, ARHGAP18, TGFBI, RBPJ, CALR, FKBP1A, MX1, PTAFR, UBB, JUN, CCL3, DNAJB1, ARL5A, SLC31A1, ACP2, PRRC2C, CD14, TGFBR1, RPL41, PSMA6, MPEG1, GRINA, H2AZ1, VSIG4, ADIPOR1, DOK2, KLF3, WWP1, PSMB9, FOSL2, P4HB, LCP2, SERF2, TBC1D14, MCUB, ADGRE5, SOCS1, TLN1, CD24, TMIGD3, LRP1, PHLDA1, PLA2G7, AHR, GPI, GRN, CLTA, SDF2L1, IL1RN, DAB2, CCDC85B, HLA-DQA1, NRP1, TFRC, IFITM3, ZNF106, SGK1, OLFML3, RASD1, CREG1, C3, CCL4L2, SAT1, NCF1, NINJ1, PTMS, LSM10, GUK1, CALM2, FAAP20, HDLBP, C1QB, MMP19, CKLF, SAP18, TREM2, RAB31, FAU, CCL2, C1QA, DICER1, HLA-DQA2, SLC20A1, TPM4, RGS1, HLA-DRA, MAP1LC3B, RPS27, ARHGAP4, MTSS1, EREG, SKP1, FOS, TAP1, SELENOP, SLC7A7, GM2A, ZYX, CXCL9, MRC1, MSR1, SRGN, FCGR3A, LILRB1, GALM, OAS2, INTS6, MS4A7, ICAM1, MARCKSL1, RBKS, CCL8, SLC40A1, MYLIP, PDE4B, TNFRSF1A, IFIT2, HCST, XAF1, SMPDL3A, CD68, RPL31, SIRPA, TCN2, MACF1, H2AZ2, EGR2, ADAP2, TMSB10, MMP9, EPB41L3, CCL18, TMEM147, PYGL, EIF4A2, YIF1B, TMEM176A, ARPC2, MYD88, SHISA5, FUS, HMGN2, NME4, TTYH3, EGR1, GIMAP7, LTBR, MAF, TNFRSF1B, GNAI2, VSIR, TMEM176B, KLF2, RPL5, GBP4, MAX, UBE2L6, INSIG1, MYH9, CD38, APOBEC3A, YWHAH, F13A1, PLD3, HSPA2, DMXL2, SLCO2B1, HLA-DPB1, SIGLEC1, LILRB2, P2RY6, WARS1, IGFBP4, PPP1R15A, SMIM3, HSP90AB1, HTRA1, STOM, RPL23, COLEC12, FOSB, CYBA, CCR1, GOLGA4, HLA-A, TNS3, ISG20, LGMN, PRELID1, TLE5, SLC2A3, MGP, FN1, HSPA1B, DNAJA1, CNN2, GPR137B, APOC1, LAP3, YBX1, ARHGAP24, SOCS3, WAS, CCL4, HIF1A, PARP1, S100B, PARP14, UBC, CASP4, HLA-DMB, CIRBP, HERPUD1, ADAM9, CKS2, H3-3B, ARHGDIB, DUSP1, RBMS1, HNRNPUL1, CLTB, SLC38A2, FCGRT, OAS1, WNK1, PLAAT4, FNBP1, PLEKHO1, GK, ABCA1, CSRP1, FPR3, VAMP8, ENPP2, CCL5, RHOB, PTPN1, PLK2, CD83, GBP1, PRKCB, H1-0, MS4A4A, DUSP3, IL10RA, SPRED1, MT-ND6, WIPF1, LAPTM4A, PPDPF, IL10, CDKN1A, SPI1, FAM20A, TNFSF13B, GEM, GNB2, STAB1, RPS17, RNF213, GADD45B, PHACTR1, MLEC, HSPA8, DYNLT1, ENG, HLA-DRB1, HSPB1, EIF4A3, VASP, PMP22, NECAP2, IL4I1, GBP5, ARL6IP1, ATP5PO, NUCB1, S100A8, HSPA1A, TNFSF10, THBS1, SLC11A1, BLVRA, NBEAL1, OLR1, ASPH, SDCBP, TNFRSF14, MT-ND3, RAC2, CMKLR1, PHACTR2, HLA-DPA1, TYMP, AP2M1, CCL3L3, CALM3, SCARB2, ITPR2, APP, CD4, TACC1, ADAR, ATF5, RPS15A, TMEM37, CCDC88A, FNDC3B, ITGB1BP1, CREM, FTL, MT-ND4, IL2RA, ZEB2, S100A9, CD93, NAP1L1, TGFBR2, TNF, RAB13, MXD1, SERPING1, ANKRD12, DNMT1, GLIPR2, AGR2, PIM3, GLUL, IFITM1, CTSC, TGOLN2, LAIR1, RAB8A, PDK4, OSM, UCP2, SNX3, PSMB10, PDIA4, LYVE1, NAAA, EPSTI1, CDKN1C, TUBB4B, RPL39, HLA-B, NAIP, THBD, SNX9, EPN1, MYADM, MMP14, RAB5IF, DNAJC25-GNG10, NR1H3, AIF1, IFIT3, IFI6, PABPC1, LCP1, NFIC, SASH1, NCF2, RAD23A, MT1E, DDX5, CD163, CTSZ, SLC31A2, LY6E, C1QC, KRT19, STAT3, MT1F, GRB2, GPNMB, VTI1B, TRIR, TMSB4X, FXYD5, PFN1, RSAD2, IFNGR2, CHCHD10, IFI44L, GTF3C6, GNS, SAMHD1, IDH1, NR4A2, PTPN2, GIMAP4, ATF3, H3-5, SEC11C, ME2, CBR1, SERTAD1, TPP1, PTPRE, THAP2, SLC39A8, C1orf162, ITM2B, MX2, SNX6, AP2S1, FCGBP, SLC39A6, SOD2, LYN, JTB, HBEGF, CSF1R, AGTRAP, BAG1, EIF5A, FYB1
Column: cir-22-0283_supplementary_tables_suppst1-st16.xlsx-Supplementary_Table_10-Gene
Caption: Supplementary Tables S1-S16  Click here for additional data file

Genes (968): LRRN2, FRAS1, NUAK1, MCC, SYNC, RNF157, HLA-DPA1, SIX1, COX6B2, SGK2, CELF3, STX19, DGKG, TXK, MYH4, LYPD3, HSD11B2, FRMD6, MYB, NYAP1, SERTAD4, DYNC2H1, PAX5, EGR4, CAT, PRKCG, SUCLG2, GJA3, RNF215, DNER, GJB1, KRT6A, PCDH7, PDGFB, PXDN, MPST, KATNAL2, IL7R, SMARCD3, ISG15, GRIN2B, ISYNA1, HSDL2, APOBR, TMEM141, WNT7B, HEPHL1, HES2, SEMA3B, ICA1L, CBR3, ITGBL1, CPA4, SDK1, DNAAF3, SAA2, MOGAT2, EHD2, TMIE, SLC5A9, MAP4K1, NKAIN1, CORO7, KRT81, CAVIN2, DIO2, PANX2, PDSS1, RIMBP3, CYP26B1, COL7A1, CCL2, APOD, F5, SERTAD1, EEF1A2, FABP1, KLK14, MALT1, TST, DNAAF1, ALOXE3, LZTS1, MLXIPL, CCDC87, ANGPT1, LAD1, PSCA, ANO9, APLP1, ARHGAP26, MUC2, FMO5, LHFPL6, FOXA2, SLC6A4, APOBEC1, DDX60L, CDC42EP5, TINAG, NLRP2, CSRP2, GPR155, WFDC2, ABHD14A-ACY1, ANO1, DNAJB4, RASGRP3, CHP2, TRPM5, CIITA, SLC17A7, HGD, ANXA8L1, PTGER2, FSCN1, CAVIN4, SBK1, HOXC6, SESN1, RNF207, FZD6, BBS9, COL12A1, GPR15LG, ZNF365, FBXO43, CPT1C, OTULINL, SAV1, SACS, ETV5, RASL11B, LYZ, GSDMA, GPR87, KRT4, STARD10, CHI3L1, CD40, AQP7, PALLD, DHRS12, MUC4, MIA, IGFL1, IGF1, TRPS1, LBR, C1R, SCN5A, PLXNB3, MAST1, SLC26A6, SCN1B, LRRC36, NPHP1, DNAJC6, ANKRD31, KLK6, FGF2, TNFAIP2, CD274, GLYCTK, PLAGL2, IYD, GFI1, AIFM3, RBFOX3, DLK2, TMEM64, SNAI2, PRUNE2, ENHO, THSD4, FAM3C, LRRC19, OGFRL1, F2R, LTBP3, KIF7, IFT88, DNAJC18, EPB41L4B, SCD5, CARNS1, LAMB2, TNFRSF11B, STK3, RNF152, IL17RE, CD83, CST6, SSC5D, ZNF618, LNX1, CCDC3, ACSL6, MATN3, SNAPC1, ADAMTS14, FZD5, LIMD2, PRRT3, SPATA13, TLR5, IDS, CLIC3, MEIS3, FLT3LG, ANO2, MAK, MTSS1, EPHA2, NELL2, DPF1, HOMER2, IFI16, CAV2, STRA6, HLA-DRA, S100A2, ARHGAP31, HS3ST3B1, SP4, TRIM9, C21orf91, CA11, GALNT16, TSPAN4, ELK3, EGR2, PRNP, ARTN, CES2, CCN1, IL3RA, AKAP12, CLMB, IRF8, TMCC2, GPNMB, UST, PIK3R1, PRKAB1, SIX4, HEG1, PNLIPRP2, PI15, JARID2, ANTXR1, ACAA1, PLA2G4F, PCK1, PTHLH, NBEAL2, CDHR5, AMACR, SLC25A20, GABRR2, RIGI, MILR1, MAP2, ZNF185, CAMK4, LGALS1, KLHL21, GPX2, MYO5A, GOLT1A, SUGCT, ABTB1, ASL, PIK3CD, PLAAT4, MDGA1, ST6GALNAC1, ABCC6, WNT9A, IGFBP3, GCNT2, CLU, DPYD, STXBP5L, PLAU, HEPACAM2, PDZD4, TVP23C, IL2RG, TBC1D19, CDH17, TTC38, ZNF362, SHD, ZNF483, PLEC, RUBCNL, RASGEF1A, THBD, CD79A, DNAI7, CAMKMT, PLEKHO1, USP11, SNPH, DUSP4, FAM234B, TVP23C-CDRT4, ST6GALNAC6, FBXO44, KCTD1, CITED2, HIP1, ARMH4, KCNQ1, MYBL1, LONRF2, CYP2U1, MAPK11, NGFR, CSF1, TRIM40, CORO6, CAVIN3, ADHFE1, SLC26A3, MNX1, TNS1, LY6K, TLL2, MTTP, TFAP2A, RPIA, TMEM176B, PGBD1, TGM1, VIL1, RNF186, ZMYND10, ZSWIM4, FBLN7, TMEM45A, REN, KCNJ4, KLHL22, MUC16, LGALS4, PDLIM7, SYTL3, TCEAL3, NEK3, SH3YL1, ADAM21, TMOD2, USH1C, IL7, MACF1, OPRL1, SLIT1, FLNA, KIT, ARHGEF4, CCDC33, CLEC2D, FABP2, CHST11, WNT5A, FBN2, VAV1, DISP3, TNNT1, FGF9, KATNAL1, HSD17B8, LOXL1, CD22, SRGAP2, NNMT, APOBEC3G, FLRT1, CRABP2, MOGAT3, EMP1, HNF1A, SEMA6B, IL1A, LRRC8C, IER5L, DUSP16, NCAM1, IL11, APOL3, TMEM158, MPDZ, ANK1, OLFM4, SYCP2, ENO2, SIAE, CRIP2, TRIB2, ANKRD22, TRIM54, DNAH11, ACOXL, IGFBP6, SPINK1, RHEBL1, REEP6, RASSF5, CPED1, GNB5, PLS1, COL13A1, GRTP1, RBP1, JCAD, SLC3A1, SERPINE1, SHANK3, ABLIM3, PNPLA1, DNAH10, LTBP2, FAM149A, DHRS11, TP63, SAA1, ITGA9, CEACAM5, NOL4L, ABHD17C, VASH1, DUSP14, CFAP53, TRHDE, MSRB3, LEPR, SRRM3, RARRES2, TGFB2, TEX9, BCAR3, SPOCK1, KRTAP5-1, ELAPOR1, SERPINH1, KRT5, LOXL4, ADAMTS1, PRR15, APOBEC3F, CTHRC1, ICAM1, ARNT2, B4GALNT1, DLG4, PDE1C, COPZ2, KIF12, CALHM3, CD109, CFH, ARL4C, HRK, SSBP2, CAV1, IL17D, HNMT, MUC3A, SFTA2, EMID1, ITGB2, HOXC8, GPR137C, FRAT2, RXFP4, GABRA3, CAPN5, ETHE1, PDE4B, KRT16, TMEM169, ADGRB2, DNAH1, TAC3, SLC25A18, FRMD1, UNC5CL, ZBED2, DYRK3, C1orf210, IL4I1, BTNL3, TUSC3, CYP2B6, ANXA1, CLIP4, HMGCS2, AFAP1L1, GUCY2C, DYSF, GGT6, GALM, SACK1E, PDE3B, GPA33, F3, POF1B, YPEL1, MT1E, ALG14, PMAIP1, ZNF713, LY6D, MATCAP2, HHIP, COL4A4, ULBP2, CISH, ALPK3, CYP4F2, HOXB2, PLCL2, FAM229B, AAK1, FST, MIPEP, MINDY2, LANCL3, KLK8, PIGZ, SHOX2, FCGRT, FOSL1, FAM162A, ALDH1L2, SNX10, NGEF, VEPH1, ZC3H11B, IKBIP, SLC2A10, CLIC2, PLK2, HOXC10, APOL2, CMKLR2, CMPK1, GADD45B, SAXO5, DBI, ACOX2, UGT1A10, OSBPL6, NKX3-1, SPTB, IVL, ABL2, A1CF, RBM20, JAML, ADAMTS12, HECTD2, NHERF4, PINK1, PLCG2, LIX1L, PPFIBP2, ERFE, PRRT4, DUSP10, RTTN, KRT14, CGB7, RIMKLB, SLC16A2, SGTB, GLI2, TLCD5, SLAIN1, RNF24, BDNF, MYO15B, NXPH4, SLC4A3, RCAN2, CDK14, ZNF853, STEAP4, MPC2, CAPN9, MTUS2, FAM171B, ANXA4, FAXC, IHH, NFATC1, F8, COL6A1, TM4SF5, RAB42, PIP5KL1, FNDC5, ROBO3, CYP2W1, PPP2R3A, ACY1, KLK7, MN1, ATP5MC1, TMPRSS2, OLFML2A, SLC39A6, PHC1, REEP2, CYSRT1, FCSK, FHL1, NPAS1, NLGN2, CEP170, GJB4, FOXA3, MEP1A, AXL, NTSR1, DZIP1L, KLHDC1, HOXC9, DCLK2, TUBA1A, GNA14, PARD6G, C18orf54, PEX5L, PDIA2, PTPRC, ARHGEF10L, CASS4, KALRN, PCDHGA7, SLC38A4, CREB3L3, SPRR1B, SLC37A2, EFNA5, C14orf132, VSIG10L, EML5, LGR5, FAM114A1, SULT1B1, TFF3, TTC9, GBP4, CEL, CST7, POU5F1B, CEP85L, ICAM2, RNF144B, MAGEA6, CCDC148, VWF, TMTC4, SPIRE2, C3, TOGARAM2, FAIM2, GNA15, VASN, B3GNT8, TTBK1, ASGR1, ZDHHC18, PRKCQ, SEPTIN3, NOSTRIN, ENGASE, CDH11, IL23A, PHETA1, ACSL5, PLCXD2, SERPINB1, ALDH1L1, ANKRD40CL, PKDCC, GALNT4, PIK3C2B, LRRC31, ANKRD50, ST3GAL1, ITGB7, NIBAN1, PDP1, STARD8, DSG3, RBMS2, KLC3, CEP135, AGPAT4, MSN, GZMB, XKRX, APOM, GARIN1A, TMEM168, UNC93A, SLC26A9, ETS2, DRC10, FES, CDKN2B, CALML4, ARMCX2, SCARA3, TRPM8, AHNAK2, AKR7A3, PRR29, NLRP1, CDX1, HHLA2, GNG7, FBXW10B, ZNF354A, SNED1, KRT13, VAV3, GJA1, ADAMTSL1, IL33, PMFBP1, ANXA13, CTXN1, MDFIC, SUSD4, CCDC74B, ACTBL2, SPACA4, ENTPD5, CUEDC1, PIWIL2, IL24, HDHD3, SMURF2, FGFR4, PPFIBP1, SCG2, KIF26B, TBX1, ETS1, FN1, STON1, ABHD14B, ETV1, CHD5, TLR3, MAPT, BAIAP2L2, MTMR11, KRT15, FZD1, PRRX1, MTCL2, COL4A5, WDR54, CRYL1, FMNL1, GPER1, SRGAP2B, NANOS1, LGALS3, SATB2, PRKAR2B, ZFP36L1, ADAMTS7, SAMD5, ZNF354C, ITGA10, KRT6B, SLIT2, SACK1A, BACH2, ARL4D, TRPV2, CNTLN, CHN1, RALGAPA2, THSD7A, ANKDD1B, MLEC, PDX1, PKP3, SLC6A7, ZBTB46, GPX8, TMED6, CCND1, CCDC88A, GATA3, BNIP5, GLI3, OSMR, KRT80, ZNF569, FAT2, AKT3, A2ML1, HDAC9, OR2A1, ABR, AKR7L, SMIM24, GPR160, TMEM176A, CSPG4, HEY2, TM4SF19, CMYA5, SLC67A1, FECH, DSE, BTNL8, AKR1C2, SLC44A3, PDLIM4, MAPK10, USP51, PKD2, TOX3, PTPRS, PDE2A, SELENOM, MUC12, FGF19, VDR, SH3BGRL2, ASAP1, FAM124A, EDN2, CEACAM1, P3H1, DIRAS3, DCLK1, IL22RA1, MEX3B, TCP11L2, PHLDB2, MUC17, ATP2C2, SLC67A2, PRDM8, CADM4, ADD3, TMEM150B, TANC2, ANXA8, TLCD2, ST3GAL3, TTC7B, DUSP15, INHBA, CLDN11, RASAL1, ZEB1, F10, MMP2, ZC3H12D, PPP1R18, AHDC1, PDZD2, KLHDC7B, DDC, TTLL7, CSGALNACT2, CELSR1, DBN1, SP140, ZBTB47, AGT, HIVEP3, ZNF532, EPCAM, KRT7, B3GNT7, C22orf23, DLL4, CCDC183, LYNX1, FER, ALG5, PLEKHG6, SLC16A6, GMDS, GUCA2A, CCL15, PRR15L, MGAT4A, IGF2, TMEM67, ZNF382, JADE2, ATP7B, IDH2, GFPT2, CALHM2, C3orf85, SLC39A5, PEG10, DGAT2, NPC1L1, CATSPERG, EPHX2, MAPK12, MYO7B, ACSS2, HEY1, RND3, ZNF774, GABRA2, LUM, MT2A, PLAT, NOX1, GNAO1, ALDH1A3, STC1, PMP22, RAB7B, PLEKHH1, COL9A3, GPR176, TM4SF20, GNG11, LGR6, TACR2, MATN2, COL8A2, MCAM, WNK4, SLC51B, TNC, ADGRL2, CLCN2, C9orf152, MCF2L, COL15A1, COL6A2, FAR2, FAM171A2, CCL24, DCBLD2, RASSF9, BEND6, AFF3, TLR6, SPP1, APOBEC3C, GPD1L, RASGRP1, SLC35D1, MAMLD1, HHAT, SMC1B, CEACAM6
Column: cir-22-0283_supplementary_tables_suppst1-st16.xlsx-Supplementary_Table_11-ID
Caption: Supplementary Tables S1-S16  Click here for additional data file

Paper: PMC10236149 (part 3 of 5)
